Gene lists read by software from the paper's tables and supplementary files (Rummagene). Names were converted to human gene symbols, whatever the organism studied; row order is not kept.

Genes (1698): PPME1, UQCR10, RALGDS, FCN3, RBKS, LHFPL6, CSRNP1, GUCY1B1, MFGE8, MIS18BP1, DUSP5, PREX1, S100A8, TPM1, ABR, RNF149, MRC2, UTP3, GADD45B, CTSL, NPL, DSEL, PLVAP, SAE1, ARHGEF17, NOSTRIN, DPT, WWP1, MARVELD1, NRP2, DUSP8, CRYAB, LIPA, WSB1, FAR1, TLN1, ZC3H12A, C9orf72, BMAL2, KANK3, ABLIM1, DCTN1, G6PD, ACER2, RASAL2, NOP14, COL5A1, AOAH, EHD3, CHMP4B, STX4, XRCC6, KDR, FBLN1, TXNDC17, CREM, HTRA1, PLTP, SLC20A1, TMEM51, YBX3, CD3D, LDAF1, HSPB7, CDK16, EIF4A3, APOH, TRIB2, CYBRD1, CHST12, COX7A1, PLXDC2, TUBA4A, LPCAT4, NCF1, STON1, DDOST, RTCB, AXL, SFXN3, TMEM185B, C5, C3, SLC6A6, PHETA2, GEM, SSBP1, ECE2, CCT7, CARD16, CTSK, NIBAN2, ATP6V1D, UNC5B, GRK5, NFIL3, NR2F1, IGSF6, CENPW, AIF1, HYAL2, SCO2, OIT3, SELENON, PDXK, TSR1, PRR7, ADCY4, EVA1B, ELOVL1, FOLR2, PSMG1, ANXA5, RPLP2, CMTM7, BLVRA, C5AR1, SLC16A3, FOXP1, UTP14A, NDUFS3, ANK3, CD53, SYTL1, CD300A, CCL21, CRACR2B, FYB1, LMNA, FGD3, CMKLR1, CA9, PTBP1, PSMB6, COPB2, ZFP36, HSP90B1, IL4R, BTK, CELF2, ATG7, DBN1, GMFG, CBLB, MFSD1, PRMT5, NPY1R, KLF4, NKG7, PTGIS, MAP7D1, NUSAP1, IL1R2, AGFG1, CSGALNACT1, PIAS2, GAB2, NEXN, C1S, HOXB4, S100A9, TCEAL3, RGL1, PPIB, NFKBIE, PPA1, TCEAL9, CYP21A2, RIN1, CALHM2, SOD3, DLG4, GGT5, HCLS1, PBDC1, FAM53C, MSN, RPL23A, PPP1R15A, PFDN6, IL2RG, HRC, BGN, KRT18, FXYD5, SEC14L1, RLF, ARHGAP9, PPP1R3G, COL4A2, RNMT, TRIM22, PNO1, EMC7, TPM2, CYBA, MXRA7, BAIAP2L2, HLA-DOA, TNS1, COPS3, CCT8, ARHGDIB, RBMS2, CLEC2B, CFB, NKD2, FLT4, ARRB2, GRAMD4, ARL5B, NCOA7, SEL1L, CACYBP, SCAF11, TTC22, TRAF5, TCP1, ITGA9, GOLPH3, IFIT3, EXT2, C5AR2, HSD3B7, SMOX, RCE1, PPP1CB, SEL1L3, MFNG, EXT1, TSC22D4, CDH5, MICALL2, SQOR, ITGB1, ADSS1, GPCPD1, RPL32, DAAM2, CAVIN2, ANKRD52, ETNK1, JUNB, PPIA, SYTL2, EIF3K, ACVRL1, EIF2B2, JUND, MIDN, IL3RA, BASP1, CLEC11A, MMP2, TRPV2, CCPG1, SAMSN1, IER5, HLA-DPB1, RIPK2, EPHA2, SIGLEC14, PLAUR, GDI1, ARPC1A, S100A4, RBMXL1, PARP1, DAD1, ZEB2, PRF1, GNG5, FCN2, SOX4, RIT1, UQCC2, CHPF2, GIPC3, PLG, CD302, COTL1, SORBS1, ENO2, MS4A4A, TGM2, PPT1, LGALS9, ZSWIM6, FGFR1, HERC6, RUNX1, RPS6, DPYSL3, ARHGAP45, GPC3, EIF4A1, G0S2, CXCL16, RHOG, COL14A1, C4BPB, IFI35, DACT1, CILP, MAN2A1, RBPJ, PTGDS, SHB, C4BPA, EZH2, TASOR, PRKCD, JOSD1, TCF21, GSKIP, P3H3, GZMM, UBE4A, IFI27L1, KIAA0040, YBX1, CD163, COLEC11, JMJD6, FUNDC2, TLCD3A, FKBP10, IGFBP7, ADA2, CORO1A, IGF2BP2, PWP2, PKM, VSIG4, ITGAX, HK1, PDIA6, PSMD7, PLK1, GLT8D2, ARHGAP25, LRRC25, RGS19, AIFM2, HPX, FGL2, GIMAP4, DDX60, RABIF, IGFBP5, VILL, DUSP6, PCDH18, ITGBL1, SEMA6B, COX7A2, UQCRHL, RAPGEF1, HID1, LHX2, USP12, FAM120AOS, PSMC4, C9, SMOC2, DAB2, ELL2, NCOA3, HSPA12A, IL18RAP, CSNK1E, RPS24, PNMA1, ARPC2, NEU1, SLC3A2, RAPGEF5, SH3GL1, S100A11, PAG1, RNF152, PPARGC1A, PRRT2, FKBP1A, ROBO1, LILRA6, ADORA3, RPS3A, PRDX4, ELK3, ARHGEF3, SDCBP2, RACGAP1, ARHGAP44, ARHGEF5, CDH19, CFP, C1orf198, FOXO1, SCAMP3, TSPAN7, IL16, TUSC3, LRRC17, NGLY1, KDM3A, CALCA, RALB, DLGAP4, SOCS2, PSMA6, CETP, UAP1L1, MPV17, WDR55, CDKN2C, HAND2, OAS1, NRG1, EMP3, ARHGEF6, RNASE1, POFUT4, GAS1, HCST, TNXB, PTN, GLUD2, DDX50, HGF, SPTBN1, YWHAB, ADGRL4, BICC1, IER3, IER5L, YPEL2, STEAP1, SMARCD3, C1QC, AFAP1L1, MIDEAS, CCNH, CCT6A, UTP18, EPHA3, FLVCR2, PLAC8, NCF4, TRNP1, HSPH1, ANKRD37, HDAC11, LYVE1, PGS1, SFRP1, FMOD, QSOX1, MRAS, NCEH1, ADGRG3, EFS, NCAPG2, RPL12, RAD51C, SRPX2, CYTIP, CSF3R, GIMAP5, RND1, SLC22A17, ZWINT, MGP, DCTN2, ZBTB47, ALG3, MCUB, SERPINE2, ACTA2, COL6A1, LGMN, SZRD1, VARS1, RIPK3, AIF1L, SLC38A2, RPL27, MYO1F, FCGR3A, TCF4, CD33, C3AR1, SEMA4D, H2BC12, CFAP251, COL1A1, TBC1D10C, MATCAP2, MS4A6A, CHMP2A, MRPL3, PLCB2, MMP9, CLDN22, JAG1, PSMB2, PHLDA1, DLG3, STEAP4, B2M, VASH1, TMEM44, LDHA, NDUFAF3, RNASE6, LCK, RGS1, ANTXR1, NES, ABCC1, KCNE3, PNRC1, AGO2, PPP1R14A, RHOJ, S1PR4, BCAR1, USP36, RPL38, PPP1R13L, STMN1, ZFAND5, ENDOD1, SNX33, SLC6A8, ITGAM, PLBD2, PLBD1, KPNA2, PSMB5, PACS1, STAG1, RHOU, CD247, NPC2, LRP10, SLC25A28, HOXB2, RBMS3, TM4SF1, GPATCH11, HK3, PHLDB1, NTN4, C7, FAM78A, ASPN, MYL9, MAPK1, RIPOR2, PSME3, IFIH1, CCT3, IRAK3, PSMC3, RTKN, HAVCR2, ADAMTS4, PIM3, C6orf141, COL6A3, CXCL10, SLC15A4, CCDC3, GTPBP1, APOF, TUBA1B, SEMA4A, C2, S100A12, FLT1, FBXL7, RPL39L, MRPL17, RPS13, CRP, ESAM, ARHGAP15, PALM, PLOD2, MARCO, PLAGL1, SMIM10, SH3BP1, COPG1, LRRC59, NR4A1, PRSS23, TACC1, UFD1, SCARF2, VMO1, GDF15, RENBP, NCK2, NPR1, WDR54, TIMD4, EFTUD2, C4A, PRMT2IP, CH25H, DYNLRB1, RYBP, FZD1, ANXA2, RNF122, CTSD, TUBA1A, CARD9, SIGLEC9, CLIP3, RBM38, EFNB3, GAS2L1, PDIA4, FSTL1, EBI3, CCR1, PAK1IP1, NDUFB4, PLEK, HLA-A, IKBIP, HSPB6, MYO10, PTP4A3, MTMR2, FRZB, SLC75A1, EPO, CDC73, SLC19A2, LAMB1, ATR, RNASEH2A, OASL, TYMP, CRTAP, NRGN, OSMR, HLA-DRB1, PLEKHM2, FGD2, CHST1, SLFN5, SPINT1, HLA-DPA1, SLC35C1, PLXND1, TRAF2, PTGIR, CNTNAP1, IFI27L2, BCCIP, SMAD7, SECTM1, CALHM6, KLF6, SGK1, NF2, DHRS13, ARMCX2, F2R, FKBP4, SLC2A3, LPAR6, SNAI1, PHLDA2, DGKA, EAF1, MYH10, SPARC, PPP1R8, CD68, TEAD4, GIGYF2, ICAM2, FOXF1, SLC2A1, ZSWIM4, CYRIA, SIK1, F3, LPAR1, CSF2RB, CCDC71L, BLOC1S6, TIMP1, CEBPD, PLEKHO2, KCNK1, TPST1, DHODH, ASRGL1, ACP5, TGFB1I1, HLA-DMB, HLA-DRB5, ODF2L, TLE3, PPM1G, TARS1, GC, CHST4, PDGFRB, YRDC, DDX19A, HABP2, HIF3A, SYDE1, FBL, PRG4, FAM219A, TCAF2, PAM, STXBP2, TSPO, TAP1, CIITA, ATP1A1, RCN1, FOSL2, ST6GALNAC4, RRAD, IP6K1, EIF3I, SND1, LUZP1, TRAF4, IFITM10, CDKN1C, PEAR1, NOMO2, AOX1, SIGLEC10, RRP1, SELENOM, ZNF532, RPS23, FGL1, LIMCH1, CLEC3B, HEYL, DOK3, ENG, ZAP70, MYH9, IFIT1, INPP5D, FTH1, TESC, MACROH2A1, EXOC3L2, SERPINA1, CD244, ENO1, TOR4A, VSIR, ADSL, VEGFC, NICOL1, MED9, CYTH3, HSPA9, SPHK1, NFKB1, TMC8, ERAP1, GFPT1, NDRG1, ALOX5AP, CAP1, DOCK2, LTBP4, KIRREL1, ARAP3, ZFAT, FHL3, KSR1, SLC7A8, IFNGR1, DPH2, GNA13, PPRC1, ALG2, ARHGEF15, FGB, ORM1, LAMC3, S100A6, TCN2, SLC8B1, UNC119B, SH3BGRL, LILRB2, SIAE, RAB1A, HMGA1, LY96, LIMD2, BRMS1, IDH3A, SELPLG, LDB2, RBBP8, FXYD6, LBH, SH2D3C, LCP2, NEO1, NADSYN1, CCNB1, COL4A4, GZMA, KIF5B, CANX, ADAMTS9, ADAM17, EEIG2, PYCARD, STMN3, NHP2, MANF, COL3A1, SPINDOC, DERL3, ARFIP2, UTP25, CLEC2D, BHLHE40, MAP2K3, IGFBP3, CDC42EP3, GOLT1A, SUSD6, NNMT, FLNA, CTSC, ALYREF, CYTH4, LPAR2, SCRN1, PRKAR2B, TUBB6, CEP170, COL1A2, NPM3, HLA-DQB1, WWC1, ORMDL2, STIP1, TYROBP, KLF16, LYN, CLEC4G, EEF1B2, MXRA8, OSCAR, PSMD11, MYOF, CARM1, DENND2A, GET3, EXOC3L1, NUP98, GTPBP4, EDNRB, SLCO3A1, NFASC, HLA-DRA, DCAF13, DKK3, RHOD, PFKM, MCMBP, SERPINB9, MARCKSL1, ALPK3, EIF3B, DAPK3, XPNPEP1, CFH, RRM1, SPSB1, GAREM1, MXRA5, KIAA0513, GPSM3, USP14, FERMT3, SNX8, FAM180A, DOK1, SEMA3F, RHOC, MAFF, PDLIM7, PEAK1, IRAK1, ANO9, ADAMTSL2, SVEP1, RASIP1, SEMA6A, FEN1, DCDC2, USP22, RAP2B, APH1B, FXYD6-FXYD2, TMC6, ENOPH1, SLC44A2, CCT5, SDC4, UGCG, PGAM4, FPR3, CD2, CRISPLD2, SRGN, SINHCAF, CRIP2, PTPRB, GUCY1A1, B4GALT5, EFNA1, CD37, PMP22, DACT3, EMILIN1, VAC14, SPOCK2, ZNF292, THBS2, GRAMD1A, LMCD1, NPM1, ANXA1, ZFHX3, NFATC4, CLEC14A, TM2D3, TM4SF18, CHD3, GYPC, GJA1, APEX2, TIE1, HAX1, RPS8, ETS1, CYBB, ZNF331, ICAM1, C4B, MRPS16, DOLK, GRWD1, FLI1, RAB34, LRIG1, UPP1, NDUFA8, SSB, AHSA1, TKT, C1QB, IMP4, PES1, LIMK2, SNRPC, HMOX1, PIP4K2A, CCL20, TUBB, PLIN3, LUM, ID3, NTF3, ITGAV, RIPK4, PDK1, PSMD2, TMEM255B, H6PD, PLAT, SLC1A5, LDHB, PLAA, RPS2, LYL1, WWC2, OSBPL7, DSE, SOCS3, FHL1, NIP7, TBXAS1, SLC11A1, RAB27A, RPL26, PTPRE, GABBR1, SYTL3, PNPLA8, SIGLEC1, GPR4, THBS1, GPR157, CNRIP1, HSPA6, CARD19, ITGB5, MTPN, SERPINH1, PDIA3, NT5C3A, LY86, ANKS1A, ISYNA1, RPRD1B, RPS21, IFI6, CEACAM1, SERTAD1, TNFAIP8, ESYT2, LXN, FMO2, RPL29, RHNO1, DDX21, RPS6KA1, NINJ2, CALR, ARHGAP4, CMPK2, HIPK3, ITGAL, TGFB3, TMEM71, DNAJB11, HMGB3, GPC4, CERCAM, TEK, SPRING1, RANGAP1, PIK3R5, CPNE2, DPYSL2, IL27RA, LMNB1, CLIC2, NCKAP1, ATF3, FBN1, DNASE1L3, ADGRF5, HEY1, PEA15, NIBAN1, TIGAR, SCFD2, SSC5D, ABCE1, CAPNS1, SAP30, THY1, CD69, ATP5PO, FBLN5, RBCK1, COX6B1, FGR, PHF19, PLEKHB2, NR2F2, IL10RA, JAM2, NIFK, H2AZ1, B4GALT1, TAGLN, FMNL2, COL12A1, MYADM, SPI1, ADPRH, LDOC1, EXOSC7, SPTLC2, FUCA2, FJX1, EHD4, PTGS1, LAMA2, RNF2, CMTM6, RPS16, GLIS2, CCDC9, ALG1, C1QTNF1, SMTN, PIGA, RIN2, PLP2, CYB561, FGG, LGR6, TGFBR2, CDK2AP1, RACK1, CTSW, APOBEC3C, TP53BP2, CMTM3, HSH2D, COXFA4L2, RELT, PREB, GORASP2, GPATCH4, PSMD8, CDK9, AKT3, YAP1, CD34, TLR3, LAPTM5, AP2S1, ANGPTL2, CPVL, ZWILCH, ITPKC, JADE1, CFHR5, PSTPIP1, IFI27, CDR2L, GNS, PTP4A1, VAMP5, KLHL5, GPNMB, HOXB3, LMOD1, UCP2, BECN1, PLCXD3, VPS37A, PDCL3, ZYX, RIPOR3, HILPDA, DTX3, NFAM1, AGTRAP, MON1B, CFDP1, SDC3, NOD1, ITPR3, CTR9, DDI2, CXCR1, ARAP2, GPR65, TPX2, MSC, CLIC1, PPP2R2A, ATP2A3, PMEPA1, SGMS2, ETF1, DCTPP1, MAPKAPK2, SERINC2, CHST11, OSBPL5, MAFK, GBP5, ADM, MLKL, PFKP, ELF4, PTPRCAP, CLEC12A, EPRS1, SLC1A7, YIF1B, ATP1B3, RNF126, DNAJA4, CDC37L1, ERO1A, GTF2F1, TRAPPC4, LILRB1, VAV1, DAP3, LGALS3BP, SLA, GATAD2A, INS-IGF2, SLC25A6, SLC43A3, RPL7, PITPNM1, RAN, SH3BGRL3, ARHGEF2, KCTD10, RPL5, AKR1B1, STOML2, CHI3L1, OAS3, TENT4A, IFITM1, HLA-DQA1, MFAP4, CCDC80, CTSS, SHC1, UQCRH, ALDOA, RPL19, MCM6, INCENP, IL33, PDGFD, DYRK1A, RPL7A, MS4A7, CD248, HDAC7, RPN1, EPSTI1, IKZF1, AP2A1, XRCC4, PDLIM3, CXCR4, PDZD4, FGD5, ADAP2, CPN1, SUMO2, CXCL8, VDAC2, TYMS, TK1, RPL24, MS4A14, SGCA, IFI44, NPDC1, HLA-F, MLH1, ADCY7, GPM6A, BCL2A1, RTF2, METRNL, PLA2G5, YEATS2, GDPD5, FCN1, POLR1A, PGK1, URB1, EIF3A, FPR1, PSMD1, HLA-E, IL15RA, FSCN1, UBE2M, ACTB, GIMAP6, EEF2KMT, PSMD14, CDV3, FCGR2B, PSMB9, THEMIS2, SUSD1, ITGA3, CSF1R, SNRPD1, CRHBP, TNFRSF10D, P3H2, PPM1M, AOC3, RGS2, STK17B, WAS, MAK16, EIF5, MMRN2, PIK3CB, SPAG4, INTS12, TSHZ2, DDX3X, CASP1, NOTCH3, MKNK2, RARG, HYOU1, SPRY1, RAPGEF3, ECSCR, COL6A2, GAB3, ALOX5, PTTG1IP, APPL1, CDK4, TMSB10, TMOD1, SLC25A36, ITGA5, GIMAP8, TES, RAC2, CD93, AEBP1, R3HDM4, CCBE1, CD72, INAFM1, ELF3, ECT2, RPL31, KARS1, HCK, WDR46, SPP1, BCL6B, ISLR, BTG3, MDK, RELN, GJA4, OLFML3, CRIM1, HSPA1L, LILRA5, FABP4, ATP6V1E1, PARVG, IRAG1, RAI2, SERPINB6, LILRB5, SMAD2, MXD1, TNFRSF1B, HERPUD1, LOXL2, MEF2C, CLTA, SHE, ELL, RIMKLB, FMNL1, PXDN, CD48, CFL1, RNF24, TPM3, COL5A2, CCT2, STAB1, MEGF6, AP1S2, BAG3, LST1, TRAPPC1, CHST3, ITGB3, GSTP1, MMP14, AMIGO2, PRKX, ADCY3, LSP1, RNF168, BOLA3, PODN, CPM, SAMD9, FLOT1, ABI3, PAPLN, KCTD12, ZBTB10, FBLIM1, PLEKHG2, HDGFL3, NRSN2, GRPEL1, TXNDC5, TMEM204, PTGFRN, CYSTM1, TMEM165, PLEKHO1, RPL37, RELB, MMP25, DCN, CD3E, SUSD2, CD5L, ISG15, ABAT, CD83, F8, CLEC7A, CTNNA1, SMC4, SYK, LIMA1, RPL14, EIF2S2, STX3, APOL3, TBX2, ADAMTS2, NDN, DLL4, RAB8B, MAP3K12, ARMCX1, FOXK2, TIMP3, CYRIB, PCDH12, IRAK2, GMIP, HOMER3, SLFN11, IMPDH1, INPP1, HSP90AB1, ANXA11, JPT1, CCM2L, GPR183, RASSF2, RNASEH1, CD44, ARHGAP31, GLIPR2, CCN2, EGLN1, BTNL9, CCNA2, SLC35F6, ATP6V1F, IL1RN, TIMP2, TUBA1C, KLHL29, INPP5F, DDX10, WIPF1, DKC1, PMPCB, MCL1, SERHL2, FAM163B, ODC1, VIM, ETS2, ALDH6A1, S100A10, DCK, INTS6L, CAPG, WEE1, DTD1, FGA, PLCG1, RECQL, NCKAP1L, HERC5, TGFB1, DPAGT1, ZDHHC7, TRAF3IP3, UBE2T, FCGR2A, LTBP2, HSPA2, KNSTRN, ARHGEF25, GZMK, LIFR, CALCRL, NEDD9, BABAM2, PDE2A, PODXL, MCCC1, EFEMP1, M6PR, DPP3, STK40, LRRC8B, RRAS, EGFL7, VEGFA, CACUL1, ERG, SELL, MX1, VPS35, JAK1, SDAD1, ENPP2, DOCK10, CD63, MRPS7, NANS, DTYMK, NCF2, GALNT2, ADGRA2, PROCR, EFEMP2, PIK3CD, NRN1, LPCAT1, SBNO2, HLA-C, SOD2, MAP1B, IFIT2, PDGFA, TPGS2, TPM4, OAS2, RPL6, ITGB2, GOLM1, LMNB2, MRPL47, GLRX3, GLS, EZR, CA11, PIM1, DUSP2, TMEM45A, F5, ARL4C, HTRA3, DENND3, CFI, STK10, RGS10, TSC22D2, BUD31, LYZ, BNIP3L, TRIB1, NUCLEOLIN, NRROS, ARPC1B, ASAP1, UQCRC1, PPIL1, CAVIN1, LFNG, FBXL14, CHIC2, TACC3, FAT1, INMT, SRPX, TIMM50, NT5DC2, PRNP, CDC42EP5, MRPL21, DEF6, EPB41L2, DNAJC3, FSTL3, HAT1, C1QA, STK24, GOLT1B, CP, HSPG2, RTP4, APOBR, CSTB, S100A16, SEC61G, THADA, RPS11, ADAM9, SASH3, ASAH1, NRBF2, GIMAP1-GIMAP5, LOXL1, COL4A1, CCDC88B, GPN1, GPATCH2L, PLEKHG5, STXBP1, IL18, EIF3M, PRELP, NOLC1, CENPN, PELI2, EHD2, ARRDC2, OLFM1, ARHGDIA, NLRP1, TBX21, MSANTD3, AP3B1, COL16A1, ZDHHC13, NOTCH4, CCDC107, ARHGAP30, TINAGL1, PAMR1, ZFPM2, CD52, UBE2S, SYNGAP1, CFHR2, FCER1G, ATP5MC1, TNFRSF12A, VCAN, CLCF1, PHC2, PRKDC, BMP10, SLAMF7, CTSA, SLC15A3, RAB31, MDH1, FMNL3, SAMD11, TNC, EIF2S1, CCN4, ZNF160, CCDC102A, ATP5MC3, CD58, CD59, DOCK6, LRRC32, STING1, STAT3, GNG11, HP, SLC36A1, LTAP1, ADAM15, MAP1LC3B, WIPI1, LAIR1, PSMB8, OGFOD1, PTPRC, MYO1G
Column: mmc4.xlsx-GCN_Liver-Nodes_1
Caption: Multimedia component 4

Genes (254): HLA-E, MYO1B, TMSB4X, NCF2, SVEP1, NAMPT, CD93, ADAMTS4, NDN, GJA1, SULF2, EHD2, IFI27L2, LPAR1, LILRB5, ID4, HLA-DMB, RCN3, SYTL4, NOLC1, GPC3, MCAM, PLEKHO2, HSD17B11, PNP, HNMT, SASH1, NEGR1, TAGLN2, CPQ, SOCS3, ITGB2, TBC1D2B, DGKD, MAML2, LOX, MXRA8, VWF, SFRP1, CAVIN3, DTX3L, AGTR1, FRMD8, GNB4, TGFB1I1, MGST1, A2M, IFITM1, APOL3, STX12, FERMT3, MMP14, AP1G2, PTPN6, NRM, NR2F2, FLI1, SLC43A3, MECOM, SPATA6, MANSC1, ELK3, CYBRD1, FXYD5, PGM2, CLSTN3, DCLK1, CD53, TMEM176B, CFH, ATP8B2, C1QA, STING1, F13A1, KCTD10, TLR2, CYBB, FCGR2A, CTSO, CORO1A, SRPX2, ARHGAP24, ARPC1B, PLCB2, ARHGEF15, ARHGDIB, SERPING1, PTGFR, RNASE6, NPC2, P2RX4, CDC73, JAG1, BTG2, FGD2, ECSCR, STAB1, MGP, SEMA6A, LYVE1, PPRC1, CD163, UNC93B1, CEACAM19, STXBP2, UCK2, LCP1, MERTK, FKBP10, DOCK1, PLEKHH2, CAV2, FCGR3A, ADH1B, SPHK1, HCK, HTRA1, MPZL1, DDX21, EML3, MYOF, TGFBR2, BACE2, RALGDS, PDIA5, SIGLEC1, PTPN1, MYH9, CXCR4, BASP1, EPS8, FYN, IGF1, RRBP1, GFRA1, OLFML3, HLA-DPB1, NRSN2, LDOC1, ANTXR2, PROS1, STON1, MYD88, IL10RA, FSTL1, WAS, PPP1R18, CP, FMNL1, MS4A7, ARHGEF10, C1QB, C1S, ABCA9, IFI16, RBPJ, LAPTM5, HLA-DMA, NOVA1, APOD, ETS1, LIPA, PLEK, TLCD5, SLC22A17, ELF4, CTSS, FAM20C, ANKRD1, S100A11, ROBO4, HCST, PDE4B, MAN1A1, TPM4, DPYSL2, SLC11A1, TMEM45A, NT5E, HLA-DRA, GALNT15, PLTP, PALM, SHISA5, ABCA6, MMRN2, THBD, MAP3K12, APOE, FOLR2, DGKA, AMPH, TUSC3, CIITA, TMEM35B, PDGFRB, CFI, ACSL5, LGALS3BP, IGFBP4, VAV2, CMIP, HCLS1, CD34, PYCARD, DOCK6, ADAP2, STAT6, NID1, LAMC1, CLIC1, CNN3, PDE1B, CCDC71L, CSF1R, IFT52, TM4SF1, FCER1G, FCHSD1, LRP1, NCF4, SPI1, VSIG4, ESAM, TMEM98, HLA-DPA1, TMEM176A, SFRP2, IL33, MS4A4A, C1QC, ZFP36, SOCS2, TLR4, FLNB, GPSM3, NFKBIE, MMP2, SMIM10, FZD6, FGF7, LAMA2, EFEMP1, HLA-B, MCUB, ARHGAP4, SBNO2, SLCO2B1, CTSK, WDR54, TYROBP, CTHRC1, GPX3, PCDH18
Column: mmc4.xlsx-GCN_Skeletal_muscle-Nodes
Caption: Multimedia component 4

Genes (600): PYCARD, SLC22A17, IL3RA, CAP1, CYGB, A2M, NOLC1, LYST, PSMB8, GALNT15, IGFBP4, ARAP3, ASPN, NT5E, HLA-DMA, LYVE1, CPQ, GPSM3, MMP19, ADD3, FBXL7, ADAMTS5, MALL, TMEM150C, EBF1, RAP2B, NAB1, STAT3, PPRC1, PREX2, LPAR1, CFH, ALOX5AP, IFT122, SPTLC1, EEF1AKMT3, PKD2, TPM4, DAPK1, MMP14, CCDC71L, FUT8, PARP9, ZFP36L2, GLIPR2, MPZL1, ARHGAP31, HLA-DMB, HTRA1, ARPC1B, LHFPL2, TRAF5, TAF5L, IGF1, P2RX4, SEMA6B, ETS1, RAB3IL1, RIPK2, IFI35, TRAM2, CHST7, ISLR, GPC3, CAMK1, GPX3, VIM, VGLL3, AHR, SEPSECS, DSTN, TRIP6, PODN, ADGRL2, HLA-DPB1, ANXA1, BEX3, TBC1D2B, RECK, SLC35D2, CLSTN3, WDR11, BCL3, CHSY1, EMILIN1, APOC1, IFT52, ECM1, NEGR1, MS4A4A, PGM2, HNMT, ATP8B2, PAPLN, UBA7, ABRACL, PLEKHH2, JAM2, SLC9B2, ACTN4, FBLIM1, S100A11, LRRN4CL, PDGFRB, SPRED1, GNG11, VSIG4, EPS8, CD34, TSPAN4, LRP1, ITPR3, CAV1, VCAN, GMFG, LUM, VAV2, MYO15B, ELF4, SLC9A9, SPRY1, TCF7L2, MAN1A1, SVEP1, NPC2, RBM25, DDAH2, CMTM8, RHOC, DLC1, PTGFR, SRGAP2B, PXDN, NRROS, PLSCR1, TLR2, DDR2, B3GAT3, FCGRT, ANKRD29, STXBP2, DAB2, CP, RAB31, PPARD, NOTCH4, LIPA, MAP3K12, CBLB, PPP1R18, SPATA6, MDK, VWA5A, SFXN3, NUMB, HLA-E, KLHL42, RIPK3, LAMC1, PLD2, EPG5, SMIM10, NCF4, CTTNBP2NL, C1QA, GFRA1, RBPMS, TMEM35B, NFATC4, LOX, SYTL4, RGL1, FXYD5, PTPN6, ELMO1, CLIC1, SRPX2, HLA-F, SH3RF1, CYBB, LAMA2, SLC25A43, STAT6, EML3, TRPC1, KIRREL1, ALOX5, PRKD2, C1RL, ABCA10, SERPINB1, AMPH, RENBP, F13A1, FBN1, ARL5B, TNFRSF14, SLCO2B1, HCK, RAC2, CDC73, PIK3C2A, GABBR1, SLC43A3, PLCB2, PAPSS1, FOXC1, PDE9A, COL1A2, SNX33, PTPRA, CD74, CORO1A, GLT8D2, DPYD, CHD3, HNRNPF, PCOLCE, PDIA4, ODF2L, SULF2, TGFB1, LPCAT2, FCGR2A, NCF2, SLC27A3, CARD16, P3H3, C1QB, RAB32, RAB34, TSHZ3, ITGB4, APOL3, CCND2, CTHRC1, FSTL1, TLR4, EFEMP1, ANKRD13D, MANSC1, ABCA9, MAP1B, LPAR6, DRAM1, LAMA4, ATP1A1, PIEZO1, DTX3L, MGP, CASP10, CCNL1, FIBIN, MYOF, FAS, EIF4A1, BMP5, TMED3, UNC93B1, TCIRG1, CIITA, TDRP, PTGFRN, ADAMTS9, CPNE8, DCLK1, MERTK, PLPP3, TTYH3, INTS10, RIN2, PLTP, SHFL, PLCG2, C1S, MAP3K8, CYYR1, ITGAM, PCDH18, CNN3, DDX21, CASP4, UCK2, DAP, CD53, SGMS2, CCDC80, SIGLEC1, FKBP10, TBC1D9, TIMP2, GLMP, ADAP2, ABCD4, CHN1, ATL3, ADGRL4, TMEM45A, TNFRSF10A, IFITM1, CARHSP1, AP1G2, FMNL1, UBE2L6, CSF1R, STX11, NPNT, SERPING1, NIPAL2, SYT11, FCER1G, PPM1M, C7, RUNX1T1, NGFR, PIP4K2A, TAGLN, CALHM2, ACKR1, TAP1, HSD17B11, STMN3, SSC5D, PRDM8, PDGFRL, BEX4, SFRP2, TMEM98, FYN, APOE, CDC25B, SHISA5, TMOD3, PGGHG, LY6E, ARHGEF25, PI4K2B, TRIM4, PRR3, PARVA, B2M, CLEC2D, GGT5, MSN, CD37, RCN3, NOVA1, NPL, IFITM2, ELK3, RAMP3, DPY19L3, SPHK1, MAN2B2, TMEM44, C2CD2, TWF1, MLKL, HLA-DPA1, ANTXR1, SPARCL1, WIPF1, HCST, DKK3, MXRA8, FZD6, INTS6L, SYNGAP1, NRM, NID1, TPBG, IL4R, ISM1, PLEKHA7, LGALS3, ZNF217, EFS, CTSO, GORAB, ARHGAP24, AP3S1, FRMD8, APP, CALD1, PLCG1, PPP1R35, MICAL1, TYROBP, HCLS1, PIK3C3, CYTH4, PTGIR, OLFML1, CLMP, ADH1B, ECM2, ANTXR2, CYBRD1, SFRP1, TMEM176B, BACE2, CTSK, RTL5, LHFPL6, PLXNB1, PDIA5, FAM20C, MS4A6A, SLC16A2, COL6A2, RAB27A, THBD, ARPC5, COL3A1, FERMT3, RO60, GADD45B, NECAP2, MAMDC2, ADCY3, C3, AGTR1, CHRDL1, IFIT5, COTL1, SH3BGRL, ACSL5, CFD, PSMB9, DGKA, FCHSD1, MMP2, PHETA2, PPIB, CLIP3, FKBP11, RARRES2, ITGB2, DOCK1, SPI1, PROS1, VIT, PLS3, PLSCR4, PTBP1, LRCH1, JAM3, FMR1, FAM20A, WDR54, HLA-A, SLC44A1, MEOX2, LRRC17, PARP4, ATP13A3, RALGDS, PCDHGC3, MCUB, ELP2, CSF1, LCP1, CERS2, PTMA, P3H1, TGFBR3, CHST14, MATN2, RNASE6, ZNF521, ABCA6, ATP11C, TGFBR2, FGD2, GCH1, AKT3, LPCAT1, TIMP1, LGALS3BP, PLXDC2, CXCR4, PDE1B, ENO2, LDOC1, WDFY2, THBS2, FAP, MYO1D, MGST1, GRAMD2B, DOCK6, CD302, LILRB5, GPNMB, LYN, JAG1, ZBED4, AEBP1, EBF2, FGR, OLFML2B, FLI1, CMTM3, SYDE1, PPIP5K2, IL10RA, SCARF2, COL6A3, DCN, IFI16, G6PD, SCRN1, EEF1A1, ZEB2, CORO1B, SLC39A14, PML, RNF138, COL5A2, CSGALNACT1, NISCH, CDC42EP1, CNRIP1, ADAMTS4, PTGER4, SOD3, OSTF1, SGCE, SBNO2, COL6A1, STUM, ARRB2, BTG3, FOLR2, ZNF83, RGS1, SH3PXD2B, TMSB10, ID4, SRPX, SWAP70, DOCK11, GP1BB, PRCP, HLA-B, GJA1, SDC2, CLEC11A, HLA-DRA, IL17RA, MARVELD1, OLFML3, CNN2, VAT1, C1QC, RNASE1, ESAM, CASP2, NR2F2, SASH1, FAM111A, MAML2, PLCD1, MS4A7, SLC1A5, COL1A1, LDB2, ERG, GLIPR1, TMSB4X, CTSS, RERG, TLCD5, IMPDH1, TMEM176A, MCAM, MYD88, SLC11A1, EFHD2, SPIN1, SINHCAF, LAPTM5, CD163, WAS, COL5A1, STAB1, HDGFL3, PVR, TMEM243, ACTN1, MRC2, FGF7, MARCKSL1, SLC49A3, IFITM3, AIF1, FLT4, EMP3, MYDGF, SESTD1
Column: mmc4.xlsx-GCN_Skeletal_muscle-Nodes_1
Caption: Multimedia component 4

Genes (13): SAT1, SLC26A6, SLC11A1, ITGAX, MYO9B, CHIT1, TFRC, PLAUR, GK, PTK2B, AQP9, OPN3, TEKTIP1
Column: mmc5.xlsx-GCN_Adipose_sub_Module_1-Submitted_entities_found
Caption: Multimedia component 5

Genes (6): SLC39A14, EIF4A1, NAMPT, UCK2, SLC9B2, PVR
Column: mmc5.xlsx-GCN_Skeletal_muscle_Module_1-Submitted_entities_found
Caption: Multimedia component 5

Paper: PMC10201598 (part 3 of 3)
